Paper: PMC9013859
Gene lists read by software from the paper's tables and supplementary files (Rummagene). Names were converted to human gene symbols, whatever the organism studied; row order is not kept.

Column: fgene-13-878405.nxml--Gene_symbol
Caption: the intersection of the differentially expressed mRNAs obtained by sequencing, only 16 mRNAs remained (**Table 3**)  Intersecting mRNAs between differentially expressed mRNAs obtained by sequencing and predicted target genes of tRFsSORL1PMAIP1HSD17B2ATF3TRIM9VASH1FRZBCCDC170SLC8A1BMFZNF667MARCOMEX3BLPAR1DPP4
Genes (15): VASH1, ATF3, MEX3B, DPP4, PMAIP1, SORL1, TRIM9, MARCO, FRZB, ZNF667, LPAR1, BMF, CCDC170, HSD17B2, SLC8A1
